Gene lists read by software from the paper's tables and supplementary files (Rummagene). Names were converted to human gene symbols, whatever the organism studied; row order is not kept.

Genes (1852): SIPA1L3, MYT1L, DHX9, MYH9, SF3B4, MTAP, PPP1R10, LUC7L, MBNL2, TMEM151A, DCAF8, BMPER, TNK2, BRPF3, ST18, NHLRC3, ATP8A1, LTAP1, CREB3L4, SNCAIP, TOGARAM1, CNN2, ZNF614, ARAP2, ABCD3, GCNT1, BBIP1, ZMYM2, KLHDC2, KLHL29, TCF12, JTB, SARAF, ATOSA, RAB12, TBC1D23, DNAJB13, HES6, ZNF367, TRA2A, HNRNPL, LACTB2, QPCT, FADS2, WDR87, CDC42SE1, CCNB1IP1, PRMT3, H2BC3, MSI2, ARHGAP22, TTC7A, SRP9, SRSF3, H2AC7, TUBB2B, ATN1, TPM1, SCG2, TMEM205, EHMT2, HOXB3, PSPC1, FRMPD2, TM9SF3, MAP3K14, GAB2, SCAND1, PFDN6, PTGES3, PIGP, NOD1, MAPKBP1, USP3, HDAC5, ST7L, MKRN1, PDE6D, MAP3K11, APPBP2, SDSL, YWHAQ, DNAL1, CCDC138, LTBP3, SACK1F, FBXO41, MLLT3, CPNE1, SLC25A40, RCC1, MGST2, EPB41, EXOSC1, PLA2G6, TBC1D16, H2BC15, H3C15, EIF4EBP1, BPHL, H2BC5, H3C4, CWC25, RGS17, ATP5MC2, SDK2, ANKRD18B, ATAD2, TARBP1, KCNMB2, SCRN2, FARP1, FAM168A, TUBB, HBP1, GNE, TNPO3, RCOR1, MBNL3, METTL23, ALDH16A1, LONP1, CPA2, MOCS2, ZBTB7C, HNRNPU, P3H1, PYM1, PLA2G12A, MED16, GADD45GIP1, RBP1, AK4, CCDC34, CPS1, VAPA, ETV6, HIPK3, HOXA7, TGFB2, RAD52, RHOG, KLHL15, CPVL, TREM1, XKR9, RGL2, CDK19, XRCC2, RNF19A, TUT1, CEACAM6, CRNKL1, GAD2, IER2, H1-2, ABCD4, TLE1, NEU1, PNPLA8, MORN3, H4C5, KLF1, H4C6, SOCS5, CNTLN, HMG20B, LRTOMT, OGDH, CCDC107, PCNX3, CDC26, TTC21B, H2AC12, ARL6IP4, MEX3C, KLF7, ZNF668, PINLYP, APOLD1, CHORDC1, GPR162, ARL4C, SYNGAP1, SYTL3, DNAAF2, SP6, ASCL1, CHRM5, DBF4, RRM2, CCDC40, DLL1, UQCC3, GBA2, ITPRID1, HOXB4, CLASP2, NELL1, PANK2, SSBP4, STRN4, PPP1R18, DVL2, SOS1, H2AC15, TPP2, NMRAL1, DENND4A, CDKN1A, BANF1, INHBE, DNAJC12, EPB41L4B, PSMA3, SNX13, SMPDL3A, AVEN, EMG1, KIF21A, NRXN1, FADS1, C4orf51, PPCS, NUP85, LIN7A, TBC1D30, CBFA2T2, DGUOK, KPNA2, MSH2, JUN, DMTF1, INHA, PERP, FAM174A, UBC, TP53, KCTD9, TOMM5, ZNF34, GSK3B, FKBP1A, PCCB, TIGD3, FARSA, ZFP36, GPR19, C14orf93, SGCE, ANKRD17, FEN1, KANSL1, ATP5F1B, MMP16, MYL12A, NFIX, HOXA10, SHMT2, MFSD11, TMEM131L, BRIX1, NACA, SETD5, RAPGEF5, PPM1D, PPP2R5A, MYL6B, BCL2L1, BAZ2A, CAPZA1, DNAJC1, TGIF1, ATP6V1G2, TRPC1, C21orf58, KRT80, MAP3K7CL, WBP1L, KLF10, PCSK2, H3C1, SIVA1, RAB13, H2AC14, LMBR1L, FJX1, KIAA0319, UBE2QL1, KCTD1, UNC5B, ATP5MG, CARMIL1, PRIM1, PEG10, SLC25A21, CTSC, NSD3, PRDX1, MAPK8IP1, HOXD10, FAM110B, HAX1, GNS, TMPRSS7, SAV1, TCERG1L, FOXP4, NDUFA11, YLPM1, PPIP5K2, MUS81, UBXN7, PRKAB2, VPS50, KICS2, PELI2, HOXB9, CEP192, THAP5, SGPP1, RPRD1A, FAM227B, CYB5R1, ACAA2, CASZ1, ENC1, TP53INP2, MTRFR, POLB, NOL4, SHB, RASD1, SOWAHA, RNF183, TXNDC12, GCC2, BMF, ZNF428, HOXA2, TFAP2A, CREB5, ACAD11, GADD45A, RSPH14, NFIA, PIP5K1A, LUC7L3, SNRPA, OR51D1, HOXB6, CHD3, SET, TMEM154, RPL23, MEMO1, ADCYAP1, ELAPOR1, TYW2, S100A13, PEMT, RND2, DPYD, LURAP1L, CEP295, MAPKAPK2, TBR1, RERE, TOM1L1, EML4, SLAIN2, LRATD2, RBM39, C11orf71, NCOA7, DHX8, ZSCAN31, AKAP8L, VAT1, LRP11, LAG3, KNL1, ZNRF2, GFPT1, CDKN2A, JUNB, HSPA1L, CSKMT, ATP8B1, TAPBP, ZNF197, H4C13, SPPL2A, FBXO40, CCDC122, NFKBIB, IGFBP2, ZNF248, HSPA1A, MINDY1, CHD6, PHF23, KIF11, MAP6D1, SUSD6, USP13, EMP3, CD68, DYNC2I2, CDC27, NDFIP1, AMER2, THNSL2, SHOC2, DAP3, H4C8, TAF1D, NR2F1, CPE, DCAKD, WDR35, SERGEF, FBXW7, SLC60A2, DLX5, CDCA2, SNRPE, MRPS12, CR1L, GSTA4, RGS16, BTG2, FKRP, NR4A3, YARS2, MED17, IL5RA, RNF125, SAE1, LPIN1, POC1B-GALNT4, ZNF74, AMDHD2, CSTF3, RAPGEF4, DLX6, PKN2, COA4, CCP110, SOX15, SPIN1, TBC1D8, PPP4R3A, TRMT5, KNTC1, SKIDA1, SUMF2, NRDC, KCNT2, H3C7, BPNT1, DPH6, ADGRA3, NPL, EFEMP2, LY6G5C, DNASE2, APC, OSGEP, EXO1, PLSCR1, TMCC1, STX5, FRY, NFE2L2, C1orf54, NUCB2, CFL1, HINT2, RBM27, CAP1, SLC12A2, CATSPERD, CTTNBP2NL, H4C7, TFEB, SLC35G2, SMAD1, IST1, EEF2, ID4, CTDSP2, OR51F2, NUDCD1, CREM, SPTBN1, COBL, ASB16, LETM2, STX10, CADPS2, LDLR, TXNIP, H3C3, MOB1A, WNT9A, WRN, CEP131, GAL3ST3, HNRNPA1, DNAJB11, CMIP, BTBD19, ZNF646, H4C3, PANK1, ANO4, FKBP3, NT5M, H2AC17, ZMYND12, DNAJA2, CITED2, VLDLR, WSB2, RPRD2, HSD17B8, HNRNPA3, LCA5, ZBED8, NUDT16L1, TMEM63B, EIF4A2, UGP2, HSP90B1, ABHD10, ACTG1, TFIP11, KDM1A, TCF4, MRPL42, ZNF436, TRMT1, SEC24D, TMEM258, ABCB9, H3C10, BAG4, SYK, STK11IP, PRDX2, MRPL48, TIPARP, TEAD1, MOB4, LSM2, FOXG1, MLLT11, LBR, CD164, RHOF, THBS4, DLGAP4, IGF2BP3, CRYZL1, SCN3A, RPL17-C18orf32, CFAP20, NHS, ITSN1, RBM7, RPL8, ZFAND6, MED1, RAB36, FIGN, ACTN4, NCAM1, TRAPPC9, PSPH, OR51E2, EEF2K, KMT2C, CNIH2, CEP15, HP1BP3, TRIM9, RCAN3, LRR1, SMARCA4, PCNT, TPD52, DHX16, RASSF5, NUP37, ALCAM, RARA, HNRNPA2B1, IRF2BP2, SRL, ANXA2, LSG1, ZC3H12C, EPHX1, SECISBP2, NUDT3, NUP54, SS18, ATP2A2, AP5M1, RPL7L1, SLC39A1, FAM89B, RNF138, MED19, RNASEH2A, CIRBP, AFF4, CAPNS1, NUP107, PUM3, CHMP4C, XXYLT1, ADIPOR1, GABARAP, H1-1, SMC2, MXD1, C2, ASXL3, MED27, LIMS1, DCAF5, MAP7, TSPAN8, CDKN1B, CD55, RALYL, SEM1, ANO5, TGFB3, H2BC13, SLX4IP, RFC4, LAMTOR1, ADAMTS18, RTBDN, RPL38, COPS3, ZNF107, TRAF7, KCNA1, NASP, EXOC5, UBE2D3, UMAD1, CEP68, HMMR, H2AC6, CPA5, EIF2S3, YWHAZ, SLC16A7, MARK1, FRMD8, COMMD3, H2AC20, CHD2, NIPAL2, ATF3, GLRX5, NNAT, EPCAM, NR3C1, DNM3, PBX2, ZCCHC8, MATR3, SH3GLB1, WHR1, H3C2, COMMD3-BMI1, DYNLT4, QRSL1, RHOT1, MAP2K6, PDRG1, SH2D7, GCNT2, NACC2, DNAH12, TMTC3, FBXL4, GDF5, SF3B2, ETHE1, C16orf95, STT3B, CBX8, MBLAC1, NARS1, RICTOR, ZNF532, H3C14, KIF3B, H4C12, ZNF580, PAM, C11orf98, TBC1D2B, FIZ1, RECQL, E4F1, EGLN3, BSCL2, ZNF516, NCALD, COG3, POMT2, ANKS6, PPP1CC, CNST, CDK13, ABCF1, CRMP1, TMEM120B, ZNF524, IRF2BPL, MAP4K3, GDE1, RPS18, RNF41, ZNF821, PAX9, SETBP1, ID2, MRPS33, DLGAP1, AP2S1, SLC39A7, DECR2, C1RL, NKAIN2, TRIB1, SLC1A5, PAN3, MRPS23, RING1, MINDY4, TMEM260, EVI5, ZNF148, SMIM29, PLEKHG2, TP53INP1, HOOK2, ETS2, DDC, BCLAF1, NR2F2, SEC22B, CXCR4, TIA1, SATB1, EFHC1, CDKN2B, KAT8, SH3BP4, TENT4B, CEMIP2, MS4A15, VMAC, ANKRD50, H2BC11, DDHD2, YWHAG, VPS72, LASP1, SLC25A36, CEACAM3, P3H3, RTN1, KMT2E, RBM25, KISS1R, FOXP1, TSC22D1, HNRNPR, ANO6, CHD4, ADAM22, SATB2, SLC26A7, PRUNE2, SLC30A9, KMT2A, LYSMD2, KIFC1, KLHDC8A, RCAN1, PIAS3, LRRFIP1, CNTNAP2, LYPLA1, CEP250, MLLT10, TAGLN3, SAXO6, PHF20, RXRB, NXPH4, ZNF579, TANC1, C18orf32, H4C2, C11orf58, TUBA1C, TUBA1B, PTPRJ, TNPO2, ATF7IP, HSPA1B, SYT4, TEDC2, CFAP61, TAMALIN, JMJD1C, RORA, TBCCD1, LPGAT1, TUT4, POLG2, HNRNPC, KRTAP10-5, BPNT2, DLL4, HOXB2, DBH, ABT1, SIRT2, RRP15, BLCAP, SUPT16H, DHRS7, PJA1, PIK3C3, ZDBF2, CORO1C, KCTD18, GGH, SSBP3, KIF19, NUAK2, KCNN4, SAFB, FXYD6-FXYD2, PES1, RPS27, RBM12, KMO, LOC102724428, USP15, TOMM20, TPM3, CAMK2D, ITSN2, ACTL10, LRBA, TYSND1, SOX13, GOLM1, H4C9, SIX4, ENY2, HOXA1, PIK3C2B, POLE3, PPIH, MRPL49, PTPRO, ARG2, GLI1, HMGB3, SRCIN1, CS, TEX46, DDX39B, MRAP2, HOXA5, HSPA4, ZNF277, CBX6, ACTR10, GGCT, TUBA1A, PARP11, SMAD7, HADH, HMGN4, CCNY, CPLANE2, TUBD1, MTCL2, SEC14L1, PTCD1, RSPH1, ECI1, HMBOX1, CYB5D1, WDR46, DYNLL1, ZIC2, DMXL2, CAAP1, SPAG4, SPIN3, CTNNAL1, PHIP, LMO3, ZNF322, USP47, SLC38A2, NAMPT, S100A1, HOXA4, IRGQ, PBX1, FAM47E, PIP4P1, DNAJC14, MSH5, MDM2, SERBP1, HMGA1, LAPTM4A, PCGF2, H4C11, TUBB2A, ZC3H10, SDE2, DTL, SPAG8, POLR3GL, MDM4, PARPBP, NUMA1, PRR3, NACC1, SCN9A, CENPU, ZNF789, CYP51A1, TRIB2, MIPOL1, ATG101, FBXO31, PPP2R1B, TDG, ZBTB20, PRKCA, KLHDC10, CHN1, ZNF341, EPRS1, INTS2, TAF6, HDGFL3, EIF4G3, HEPACAM2, CD63, HEY1, ESYT1, ANKRD34A, B4GALT6, CMBL, PI4K2B, RPS19BP1, LARP4, H2AC13, ZP3, EHBP1L1, MCM7, MANEA, DTWD1, TAOK3, RPL30, CIMIP5, LBHD1, H1-4, SNTG2, CALM3, MCU, TTC9C, ACYP1, TRIQK, SMG8, SAFB2, KBTBD11, ATP2C1, PM20D2, FOXA1, B3GNT5, CBX5, MAFF, CSNK2B, SFPQ, CA14, NDE1, GLO1, EXOSC8, ARHGAP24, CIDEC, EXTL3, ZNF518A, DDX59, E2F1, NIPSNAP2, MLST8, ZEB1, MEGF11, LSM1, NFATC3, CBLB, EPOR, C12orf42, QKI, BTG1, RPA3, G6PC3, YY1AP1, AGPAT1, RBPJ, PITPNM2, CCNL1, KRT19, N4BP2, CHML, RPL7, SLC7A11, PCGF6, NAA38, TNFSF15, RPIA, SLC25A1, ZNRD2, VEPH1, HSP90AB1, H2BC21, DUSP10, SEC61B, LRRCC1, ETS1, AMACR, ROCK1, RABGAP1L, GCDH, WRAP53, NCOA3, FAM135A, HOXB7, FZR1, PEX19, S1PR2, ELOVL4, ARL4D, XBP1, KAT5, FREM2, POLR2E, ATP5F1E, CDC25B, PIGC, H2BC14, ZBTB18, H2AC16, OTUD4, GPR68, UBE2J1, TOX3, TMEM181, RNF10, EIF4A3, CEP95, RAD1, BMI1, GCN1, PRPF4, SRSF9, AMD1, PROX1, SPAG6, CXXC4, KCNH7, ZNF251, HEXIM2, NABP2, ERO1A, FAM161A, AGER, PHF1, GHRH, GADD45G, SLCO3A1, HSPE1, RFTN1, DRC8, MICU2, TSHZ1, C22orf15, GSE1, LGALS8, DNAJB9, GALNT2, CORO2B, ZNF217, IFRD1, POLR3E, SPATC1L, MGLL, TTC6, BUD31, BKGD, HOXD9, HES1, PUM2, TCTN1, ATP6V1B2, DOHH, RIPPLY3, COX20, CPSF4, GSKIP, TMX1, STRAP, ZDHHC21, TRIO, OARD1, NCOA4, TARS1, BCO1, TMEM184B, STXBP5, SLC36A4, TMPO, H3C11, HAT1, CADM1, NFKBIZ, SPIN4, DAND5, ATP6V0C, ZKSCAN3, ARID5B, NMT1, TRIM27, FRA10AC1, TMED2, TIAM1, SNX7, PRELID3A, RASGEF1B, CD2AP, TOX, CHN2, UBASH3A, TRAF3IP2, CDK2AP1, SMARCB1, H1-6, PLXNA2, EIF1AD, PSMD9, PARD6B, FAM234A, SNRPF, CTDSPL, ASH2L, SLC2A12, PCNX4, UBAP2L, HNRNPUL1, ABLIM2, HOXA3, ANKRD46, RASSF6, FAXC, PUS10, POU2AF3, FBXO11, TMEM165, SNRPG, H4C4, HSPD1, MBD6, RFX2, ATP5F1D, OGFOD2, ESR2, TP53I11, ANKRD12, PCM1, LSM12, HSPB1, H2AC11, PIGK, SYT1, MKKS, SINHCAF, PPP1R1B, LRRC47, HNRNPUL2, ITGAV, FLRT2, FXYD6, ABL1, PDE4DIP, CKS2, GPRIN3, ABHD17C, PURG, GSTO1, CAMSAP2, SYT7, YIF1A, HOXD11, FOXJ3, CBARP, AFF1, VPS52, RASSF3, VAPB, TMEM101, COQ5, AACS, ARPC1A, TBCC, PRR15L, SARS2, RUNX1T1, AHSA1, CDKN2C, ARIH1, CFAP20DC, PHF20L1, SLC25A45, ZNF575, CRYL1, MAST1, TBXAS1, SCP2, AFTPH, MDC1, SCAF11, SCAF4, SLC30A1, EIF4A1, AHNAK, HDAC9, MMP11, TFB2M, DEK, SNRPC, CLSTN2, HSPA8, BRICD5, CCDC106, SF3B1, MRTFB, ENTREP3, ID1, ROBO1, NIPBL, SPATA4, GPR85, C14orf132, CRTC2, ERCC5, SEC11C, SLC18A1, YBEY, YBX1, C7orf25, GXYLT2, PNPO, POC1B, RAB11A, LSM5, ARHGEF39, GRWD1, KMT2D, PEX5L, UQCC6, TMEM51, TBK1, XKR7, MGRN1, RANBP3, NME4, ABCB7, ANKRD40, BAG6, RAB3B, DNAH2, RHOJ, CCNE2, KRT15, TMEM259, CNKSR3, SCARB2, DLD, CCT5, H2AC4, HIPK2, VIPAS39, HEXB, H3-3A, TMX2, DTNA, PSD3, BAMBI, ARID1B, MFSD6, RPLP1, DUSP14, C12orf57, APPL2, GABPB2, BTBD3, DOCK4, PSMB5, ANKRD35, FAM171B, CRACDL, KCTD14, MCM3, RAB30, CACHD1, ZFP36L2, CFAP276, INPPL1, OPN3, STEAP3, NOM1, CLOCK, DARS1, CLTC, SERPIND1, DUSP4, MCM3AP, GPR84, ZIC5, KASH5, AP4M1, TRIM24, CUTA, CIMIP6, MLXIP, UBALD1, ABHD2, HMG20A, BRD4, MIP, RANBP9, OBSL1, CHCHD10, RAB26, C6orf62, EHD4, RNF139, ATP5MF, PBOV1, C20orf144, NR4A1, PURB, SYCE2, SART1, PLXND1, PCMTD1, RWDD2B, ARPP19, MARCKS, SFT2D2, PA2G4, PTMA, BTF3L4, ATP1A1, SOX4, MYLIP, HEXIM1, JMJD6, CSRNP3, PIH1D1, RNF5, SLIT2, KCNB2, CLTCL1, ZC2HC1C, PYCR2, MRPL3, ZC3H4, RPS29, GTF2A1, ZNF706, C9orf43, PLAC1, DLX1, MAN2B1, MEST, UBE2E2, NAV2, PGP, ARID3A, AGPAT4, ZNF385B, LIFR, ATF4, SLC37A1, HSPE1-MOB4, PTAR1, MFHAS1, VSTM2A, RNF11, NRM, REEP3, ENO1, ACTRT3, LEMD3, ATG2B, GPANK1, NCOR2, INO80D, RPL41, SMARCA1, RAB3GAP1, PRXL2C, CRADD, SUDS3, TFDP2, H3C8, ERN1, APOM, GRIK3, MAP1LC3B, ATXN7L3B, RTTN, CEACAM5, INTS9, SLC38A6, MAPRE2, CALR, GATAD2A, B3GALT4, TRIR, RINL, ZFYVE16, ZFP69, H2AC18, INSM1, CASD1, H2BC17, ALG5, ACTMAP, PXYLP1, MTA2, BCL7A, KDM6B, VPS54, EFNB3, TMEM179B, PDE7A, PLK3, NPLOC4, MAP3K1, PRUNE1, FAM174C, TRAPPC8, MS4A8, SPSB2, AKAP8, ZNF576, MYNN, TBL1XR1, FAM120B, IGFBP5, IPO7, TMPRSS3, GIN1, CDK5R1, ITPR3, TAF12, MAPK13, REV3L, ZNF521, VRK2, FAM184A, PRP4K, DAXX, ATG4B, PROSER1, H2AC8, PHYHIPL, XRCC1, CILK1, SLC23A2, PBK, IFT43, RPS26, NAA20, WDR74, ARHGEF19, NFKBIL1, ZNF786, H1-5, FOXK2, CCDC159, ARL4A, GRB7, ARHGEF3, RAD23A, DDX5, NRCAM, MCFD2, BCAR3, TBC1D24, TTLL7, CCDC102B, INTS8, RAB6A, PDP1, TIMELESS, BTN3A2, ASXL1, UNC80, CCNC, SLC3A2, DAGLA, RPLP0, THAP4, RSRC2, STARD3, GNG3, ZDHHC15, COXFA4L2, TCN2, ARHGAP33, PEAK1, VPS13A, H3C12, DLG4, SRGAP1, KLF3, APP, HINT3, CCDC85B, INTS7, CCL28, BRD2, FAM174B, PARS2, CCT6A, HOXA9, ZDHHC14, DSP, DPYSL3, SIK2, FOXA2, FAF1, BRAF, VARS1, CRYGB, MYL6, ZMYND8, COPS6, H2AC19, TRIM39-RPP21, CYRIB, FUT8, CLCN3, RAD23B, RAB3D, MTURN, KRT8, SLC35D3, WDR83OS, BORCS5, RALGPS2, KLF4, ZBTB12, WEE1, DDX11, TPX2, RUNX1, BCR, LIX1L, PAG1, CDK12, GNL1, NCK2, ZDHHC16, PCBP1, C1orf50, MUC1, PUM1, NUDCD2, NAV1, EEA1, MTX3, PTPN6, CHD1L, PAAF1, CCDC167, RGP1, TLE3, PEX13, CBX3, E2F2, CCDC150, CACYBP, R3HDM4, PFN2, NECAB3, CLIC1, ODC1, SLC38A1, SLC10A7, FGGY, ATP5MF-PTCD1, REPS1, SMAD9, ZBTB22, SCOC, TARBP2, C6orf47, SP1, DGKA, PTRH2, H2AC21, CEP290, WDR83, PPP1CB, HOXB5, JPT1, COX18, TXNDC11, HOXB8, USP16, CEP41, PTGR3, EFHD2, SMG9, GSTZ1, ELAVL4, DDIT3, SLC6A5, DACH1, HMOX2, RIC1, FIBP, TTC14, TM7SF2, ATPSCKMT, NFIB, AMMECR1, ZBED11, PLPP5, NTN3, MTHFD2L, TPI1, SMNDC1, YY1, DCUN1D1, FANCM, RCN2, BAHCC1, NFYA, ILF2, RPS6KB1, ATAT1, HOXD8, GPX4, MIGA1, NEGR1, PTMS, ZNF581, APH1A, RIMKLA, PHB2, CHD8, H3C6, MPHOSPH9, NALF1, RAB10, ACADVL, PSMB3, RDH10, ISYNA1, CDC42SE2, APEX1, SETD1B, LACC1, CSRP1, GCLC, H2AZ2, SDCBP2, FAU, GET3, LRIG1, TMEM63A, MAST4, UBA5, HPS4, H2BC12, PTPRN2, CHD7, SMARCC2, AMN1, CDK5RAP1, TTC39C, CISD2, NEB, SOX2, MTX1, TRMT9B, BCL2, ZC3H7A, TTYH2, VMP1, MSL2, SWSAP1, TTC9, PBX3, MAGT1, KITLG, PIGT, TFF3, RPL17, SRSF2, ENO2, TTC3, STAG1, CHMP1B, BICRAL, SACS, HOXA6, TMEM63C, MBIP, ALG8, SLC25A13, DCUN1D5, MIDN, GALNT4, TMEM223, TNFRSF11A, DBNDD2, ZFHX3, FBXO9, COPZ1, ARPC1B, U2AF2, CABLES1, OSBPL8, ORAI1, SRRD, FH, ZNF184, AKR1A1, CPD, CNPY4, GALNT12, DLX2, NKX2-1, MRPL14, GPSM3, HPD, SIX1, ZNF3, SLC26A5, LANCL1, ZNHIT2, RTN4IP1, CCNJL, MYL12B, CHTOP, LRRC23, PPP1R15B, SGCB, MAML3, ISL1, ID3, RREB1, PRDM1, VEZF1, FHL2, THBS3, MSMP, ICA1, HYI, TMEM41B, ATRX, CCT8, ZNF608, PRTG, GRP, ZNF704, NPFF, GRAP2, XPO1, PDAP1, COPS7B, ECH1, ACSL4, ZBED5, MSMO1, ANAPC15, ARID2, UGCG, KLHL28, NDUFA5, CDC42EP3, H4C1, DYNC2LI1, FBXL5, MFSD12, ALG2, PIK3R3, TMEM88, BCKDK, RAD50, GBA1, DUSP16, USP24, CFAP70, GOLT1B, COX7B, GLCCI1, TRIM39, MPDU1, LY6G5B, SRSF1, FNBP1L, SCGN, SIK1, MAP3K12, DXO, H2BC9, MDGA1, TSPAN11, ZNF165, CUEDC1, JUND, MICAL2, MRPS18B
Column: mmc5.xlsx-H889_NKX2-1_ChIP-Symbol

Genes (642): VIPAS39, YY1, CBFA2T2, ATP5F1B, CIMIP5, OR51D1, LIFR, ZNF428, GCLC, GRIA2, ZC3H10, PCBP1, NFIB, RBM4B, H4C8, TCF12, SETBP1, EPB41L4B, GABPB2, EEF2K, CLTCL1, CATSPERD, IRGQ, SCOC, CPD, ZMYND12, NFATC3, DLX2, ENC1, TUBA1B, NAA38, PPIH, ETHE1, DUSP4, MS4A8, TP53INP2, NOL4, N4BP2, TMEM51, TMT1A, PRDM1, IRF2BP2, CDC42SE1, TXNDC11, BORCS6, CHD2, FOCAD, SLC25A1, MLLT11, SLC35D3, AHCYL2, KIAA0319, TXNIP, CPA2, HOXA9, H3C4, BCL2, AKAP13, TGIF1, GTF2A1, CHRM5, BCO1, ERN1, ERAP1, TTC6, HOOK3, ATP5MF, CEP76, RFX2, HOXB2, DENND4A, RASGEF1B, VRK2, GADD45G, ATP8B1, TARS1, RDH10, TIPARP, CCNL1, SLC20A2, TREM1, MARK1, EGLN3, MMP11, MYEF2, APP, ZBED6, SLC26A7, SRSF2, COX18, SLC60A2, NRCAM, SOX2, FOXG1, POLR3E, PTGES3, THAP1, CADPS2, DBF4, BLCAP, FOXP1, ZC3H7A, RALYL, TIAM1, SLC7A11, H2BC12, HOXA2, SIX4, SMARCA4, SMC2, H4C5, FAM174B, LRIG1, CCDC107, PTPRD, ATP5MG, SSBP3, MYLIP, HOXB9, SLC25A13, CILK1, FBXO9, GOLPH3, ROCK1, OR51F2, CCDC167, HOXB5, KRT18, SMIM19, NKAIN2, MFSD6, ZCCHC8, CAMSAP2, TTC14, BCL2L13, PLXNA2, ALCAM, HPD, XBP1, JUND, PELI1, FOXA2, GCNT2, KMT2E, MDGA1, POMT2, PAX9, CEP41, FNBP1L, MGLL, SRI, PSMG2, CKS2, SCARB2, STAG1, TBL1XR1, PTRH2, NIPSNAP2, PLK3, RPL7, SLC35G2, ATP1A1, ANXA2, MXD1, RICTOR, TRIM9, PURG, UBE2QL1, ZBTB7C, FAM47E, CPA5, NDUFA11, HOXA1, RAB12, DLX5, GPR68, MDM2, PIK3R4, MAP4K3, RTN4IP1, SIX1, SPAG8, KMT2D, STAMBPL1, SERGEF, OARD1, MAML3, PPP1CC, TGFB2, TMEM63C, H2AC8, SHMT2, SMARCB1, PXYLP1, NELL1, NR3C1, GRP, SLC38A1, PTPRN2, SCGN, MED12L, CIDEC, CORO1C, TAF1D, RPA3, MIP, VEPH1, P3H1, TCF4, PROX1, SLC25A40, ADNP2, GSTZ1, ANKRD17, ALDH16A1, SUSD6, DSP, ZBTB18, PANK2, RNF170, RASSF6, SIK2, SRP9, LMBR1L, TPD52, MICAL2, TBC1D23, SMARCA2, PIGP, RIMKLA, MTMR12, GADD45A, MAP6D1, SLC18A1, CITED2, RPL38, MGAT5, PDAP1, ZNF575, EPHX1, CHN2, CDKN2C, OR51E2, KASH5, SRGAP1, HINT2, HAT1, SEC11C, GNE, LBR, KMT2A, VMAC, PI4K2B, NACA, PHIP, ZNF277, SNCAIP, KRT80, CPSF6, GHRH, RUNX1, REPS1, H3C8, TMEM181, ITPRID1, PUM2, ATP5MF-PTCD1, TMEM107, TRMT9B, CHCHD10, HOXD9, SRCIN1, MEGF11, RCAN3, NUP54, HSPB1, STAU2, GSK3B, NAA20, MSMO1, VAMP2, CEACAM3, LONP1, ZNF608, ANAPC4, CUEDC1, RBM7, PCMTD1, SNRPG, CCL28, LDLR, C20orf144, SSBP4, TTC7A, SYT4, BTBD3, MTHFD2L, SMAD7, NUMB, RANBP3, QRSL1, CDK5R1, NUP107, C14orf93, SLC44A1, SCRN2, PITPNB, SERPIND1, THNSL2, ESR2, ATP6V1E1, CPE, FOXJ3, PPIP5K2, TLE3, CACYBP, C22orf15, GSTO1, SPRED1, DLX6, PSMD9, SUDS3, RPL30, MAP2K6, CYP51A1, SARAF, HNRNPA2B1, HES1, CLTC, DUSP10, TERT, LPIN1, TOMM20, TMPO, RPLP1, UGCG, NCALD, QPCT, PSD3, PER1, SNRPC, PSPH, CEACAM5, MLXIP, ST18, B3GNT5, MAST4, GBA2, CCT6A, PIH1D1, SUMF2, DDC, RABGAP1L, CXXC4, TTC39C, PBX1, NKX2-1, TRIM39, KCNB2, TRIO, GRIK3, ATF3, ETS1, MED27, ETS2, BUD31, MBIP, KCNMB2, POLR3GL, C12orf42, ZNF706, ENO1, HOXA6, MYL12B, AHSA1, MSI2, AFF1, KNTC1, ZBTB20, ARID5B, SAFB, WRN, CADM1, PRUNE2, RPL41, H2AC12, HEPACAM2, HOXA3, HOXA5, TNS2, MED13, ASCL1, ACTL10, LIX1L, NNAT, ELAPOR1, ZNF532, RBPJ, BAZ2A, BKGD, PEMT, RTN1, HOXA4, H2AC7, RCAN1, SAXO6, TMCC1, YBX1, JMJD1C, BMPER, ANKRD34A, CFAP276, RGP1, ATP5MC2, NECAB3, PAM, RASD1, PCM1, SLC2A12, TP53I11, BAMBI, ARPC1B, PSMB5, YWHAG, MYL12A, TRIM39-RPP21, RAB11A, LEMD3, SLCO3A1, SDK2, MFHAS1, ANKRD35, GAB2, CD164, BPGM, ZNF576, RUNX1T1, HOXD11, FNTA, MED17, NFIA, KRTAP10-5, ZDHHC23, CDKN2A, FAF1, MBNL2, CNKSR3, COXFA4L2, SH3BP4, CACNA2D1, MRTFB, ZC3H11A, AMN1, TEAD1, NRXN1, ARHGEF39, TRIQK, LCA5, PNPO, PELI2, NEB, PCCB, TUBD1, PERP, PINLYP, COBLL1, NFKBIZ, GABPA, LMBR1, VPS50, SOX4, TOX, ATP5PF, GIN1, CEMIP2, FOXK2, EXTL3, TUBA1A, MAPK13, H4C4, KRT8, KITLG, FOXA1, SCN3A, GSTA4, E2F1, WDR87, TOX3, SYTL3, YWHAZ, SLC25A36, MS4A15, RPS6KB1, C1orf50, HOXD10, H2AC6, MSMP, GLCCI1, PYCR2, H2BC5, USP47, HOXB3, ARPC1A, CDC25B, CRISPLD1, VPS13A, H4C9, TARBP1, BCAR3, ROBO1, PPP2R1B, CABLES1, SEM1, H1-4, TAOK3, JUN, GATAD2A, HOXA7, KCNA1, NR2F1, ETV6, C4orf51, PGM2, CSRNP3, BTBD19, REEP3, H2AC11, BRIX1, RAD54B, CEP295, H2BC11, RAD1, NOD1, SLC7A5, CCP110, PRR15L, HOXB7, CEACAM6, GDE1, SGCE, CDK5RAP3, WSB2, LIMS1, NFYA, CBX6, MEST, NXPH4, RBM8A, RERE, PTCD1, C11orf71, SATB2, HOXA10, HEXB, TRAF3IP2, SEC14L1, VCPKMT, SP6, NAV2, FGGY, RNF19A, CPVL, ZNRF2, SP2, ZNF789, LRBA, SIPA1L3, COBL, CBX3, IRF2BPL, BRPF3, APPL2, RHOF, MGST2, USP13, CASD1, CCDC34, INSM1, OMA1, KLF3, SLC35E3, GCNT1, RIPPLY3, IFRD1, RSRC2, MCFD2, MFSD11, DHRS7, SUCLG1, SAFB2, SLC36A4, TTC3, ICA1, RNF11, TMEM63A, TIMELESS, REV3L, KLF4, H3C6, PEX5L, SETD1B, HOXB8, ADAMTS18, LMO3, ISL1, TUBA1C, CARMIL1, VMP1, ESYT1, CPSF4, PCNX4, HOXB6, PDE4DIP, ATG101, ABL1, ZP3, PPCS, CPEB4, DLX1, ATP2C1, ID2, PRDM11, ISYNA1, LGALS8, HOXD8, RAB30, ANKRD18B, MSL2, DOCK4, ZFP36L2, XRCC1, CHD7, DYNLT4, TRIB2, PEG10, HOXB4, DACH1, ZFHX3, DLGAP1, FRY, AMACR, SECISBP2
Column: mmc5.xlsx-H889_PROX1_ChIP-Symbol

Genes (835): ZNF428, RDH10, TIAM1, CNIH2, SLC1A5, FADS1, CBARP, H3C7, ZFTRAF1, PAX9, CKS1B, MFSD11, CPNE1, TRIO, GADD45A, TMEM167B, H3C12, BCL2, ST18, TM7SF2, KCNA1, CIRBP, CDK5R1, SNAPC5, COX20, UBASH3A, H2BC5, ADAM15, NELL1, PRDM11, MFSD2A, LMNA, SUMF2, MFSD6, CYB5R1, SPRING1, ROBO1, MRPL49, TMEM181, HOXB7, FASTK, SPAG8, SYCE2, C11orf98, WDR74, CSKMT, SLC3A2, ZNF517, CEACAM6, TNS2, BTG2, TMUB1, MIDN, H3C6, WDR31, MGST2, MSH2, AKR1B1, ZNF3, ZNF576, RPL8, SF3B2, H2AC11, ENC1, HMG20B, CDKN2C, TEN1, RAB26, EPHB3, CITED2, RGP1, MAGEF1, BCL2L1, SEM1, MTHFD2L, XBP1, UBE2Q1, RASGEF1B, NHS, DAZAP1, JUN, NKX2-1, ABHD11, APC2, RUNX1T1, KDM3B, CBFA2T2, LRIF1, SAE1, TRIB2, DOHH, NPL, LRRC45, H4C13, LPGAT1, SOX1, CENPX, ABCB9, KIF21B, RPS19BP1, ZIC2, SH2D6, PITPNM2, KCNB2, RNF19A, H2AC8, RNF183, EXOSC5, RPL4, LCA5, TXNDC11, THBS3, CHN2, MATR3, PPCS, TTC9C, DRC8, ID2, MAPK1IP1L, TMEM168, HOXD8, CPLANE2, H3C4, BRIX1, TTC16, CAPZB, C12orf42, KLHL12, ZNF221, PUM2, MSI2, H2AC14, LRTOMT, H2BC13, RIMKLA, KCNMB2, ANXA2, KRT18, AP2S1, MTA1, CLDN4, INSM1, FOXA2, ATP6V0C, ATP5PD, ZNF532, ZNF581, NFIB, HOXD9, ZNF706, DNASE2, RPL7, CAP1, MUS81, BORCS6, SIX4, RASSF6, TMEM258, GLRX5, PNPO, CCDC167, TRIT1, MFSD12, NTN3, PERP, TUBA1C, MTRFR, BTBD3, H3C11, SCG2, H4C9, NEURL1B, MKRN1, TEAD1, FOXK2, PTGES3, BANF1, PBXIP1, INTS1, FOXO6, SCGN, GPT, RBM39, SCG5, LIMS1, FOXP4, SLC33A2, STEAP3, ATP5F1D, JUNB, MTA2, YY1, DDC, COX18, SRCIN1, SEC11C, SYT4, CCT6A, TMEM151A, TMEM132A, ZNF608, KLF10, SMC2, SLC16A7, USP36, PHC2, H4C7, TBL1XR1, MICU2, TBC1D8, STRAP, U2AF2, PSMG3, TRAF3IP2, TAF6L, GBA2, MICOS10-NBL1, MYH9, NKAIN2, ZIC5, CPSF1, SRSF2, VMAC, SMG9, NAV1, SETD1B, ZC3H7A, EPCAM, SRP9, CFAP61, RANBP3, PCM1, CSRNP3, SETBP1, KCNIP3, RPS15, NIPSNAP2, EPHX1, PSMB7, PHLPP2, ALDH16A1, MICOS10, IRGQ, PEX5L, TP53INP2, PPP1R15B, HES1, GLCCI1, EEIG1, FADS2, TTC14, ANAPC16, H4C3, ZNF34, BLCAP, TFAP2A, YBX1, FRMD8, TLE3, ZFP36, HINT2, CA8, ZBTB7C, RNF181, PGP, CRNKL1, ARHGEF2, CFL1, TMPRSS3, CASD1, BKGD, MDM4, LRATD2, RINL, SHMT2, SCN3A, CCDC85B, NUAK2, PLK3, ATP2C1, RRM2, MRPL58, JMJD1C, FZR1, AKAP8L, GRAP2, SRSF1, ZMYND8, MAP6D1, FOXJ3, TUBA1A, CPD, ETS2, NUP85, AP4M1, GNG3, SP6, SHC1, MLST8, SAFB2, NCK2, UNK, TAMALIN, NRCAM, HEXB, SACK1F, H3C8, MBIP, GTSE1, LRRC75A, CARMIL1, GSTZ1, NCOA3, TRIM46, LIFR, HOXD10, P3H1, NPFF, DLX5, CPVL, NIBAN2, CATSPERD, SEC14L1, IRF2BPL, NAIF1, HOXB9, ZCWPW1, SLC39A4, ZBTB7B, B3GNT5, SYT7, NCAM1, FAM47E, RFX2, SMIM8, WDR87, ATP1A1, DHX9, EFEMP2, BTBD17, CCL28, RBMX, TOMM20, ETS1, DPM2, CDK5, EHBP1L1, C8orf82, BSCL2, ACTN4, CCDC40, ZNHIT2, TUT1, NECAB3, ANKRD17, PRPF4, B3GNT8, TTC39C, COX8A, KRT8, RHOF, ASCC1, YWHAZ, CDK5RAP3, GADD45GIP1, C9orf43, VPS39, PLXNA2, PRIM1, SIPA1L3, WDTC1, SIX1, MDM2, TMEM88, TCF12, ISYNA1, RNFT2, DDIT4, H2AC12, ZC3H12C, EFNA3, MAT2A, PIH1D1, DLX6, CCDC107, MRPL38, JAG2, ADGRG1, RBM12, GADD45G, ODC1, NUDT14, LSM4, H2AC13, TMEM223, TMCC2, TGFB2, GHRH, H2BC9, FAR2, GRP, HMGN4, CHD2, KCNH2, TAF6, CRIP1, H1-4, ASCL1, CALM3, XRCC1, CKS2, GLB1L3, SWSAP1, HOXB4, CRIP2, PSAP, MTX1, H4C5, MAML3, FOXG1, MSMP, SMARCA4, EIF1AD, ZC3H4, KIFC2, HNRNPR, CHD7, SYTL3, H2BC17, DPYSL3, MAFK, SERGEF, SLC7A5, VAV2, TCF4, IGFBP5, ARPC5L, PRKCI, ZNRF2, KANSL1, MCM7, ALG5, LRP1, RASD1, RICTOR, CCDC106, FLAD1, KLF1, DBH, H2BC15, SCOC, TXNDC12, TOX3, TGOLN2, KRT7, CALR, BRICD5, C20orf144, MS4A15, RAPGEF5, SDCBP2, KAT5, GPR68, OTUB1, H2AC7, MAP3K11, KIFC3, SAXO6, OGFOD2, PYGO2, RAB3B, NOD1, CASP8, SLC25A45, PEG10, TMEM184A, LMBR1L, VEZF1, CUL5, CYB5D1, CCNF, PMVK, PCNX3, CACNA2D1, OARD1, ATF4, HOXD11, SDK2, PTRH1, TRIQK, ITPKB, SDHAF2, MAP3K12, SLC37A1, SRL, RNF11, RPL35, H4C6, TMEM51, PARS2, SYPL1, HEY1, KHDC4, HNRNPL, SH3BP2, GRAMD2A, FAM174B, PTPRJ, SLCO3A1, RSPH14, H4C12, TOX, H3-3B, ADIPOR1, CORO1C, SPAG4, MPG, FKBP1A, TRAF7, CHN1, ATG16L2, ACOX1, ERN1, HOOK2, KRT80, LTBP3, MYL12B, KCNN4, ARAP1, TMPO, CA5A, MID1IP1, RXFP4, H1-6, CYBA, PRR15L, FLRT1, PINLYP, MED17, PFN2, CTDSP2, PAK5, COXFA4L2, NUP54, TTC3, CTC1, TTC7A, BCAR3, ZFP36L2, ZMYND12, HNRNPUL2, PFAS, COPS6, BCL6, PLXND1, MS4A8, FAM174C, MANBAL, POMT2, SH3BP4, AHNAK, SOX2, TUBA1B, DPH7, FAU, KMT2D, TARBP2, LRRC24, MLXIP, PPP1R12C, GAB2, NCALD, NEB, SLC7A11, GPRC5B, H2BC11, NRXN1, ISL1, EXO1, LAMTOR1, ARHGEF19, RAD23A, LONP1, AAAS, KDM6B, SOCS4, SART1, GDF5, MYLIP, TARBP1, UGCG, SLC36A4, RABGAP1L, ID3, LMO3, SPRYD3, NDUFA11, E2F2, HOXB2, LRRC10B, PIK3C2B, FIBP, H2BC12, KLF6, ZNRD2, CIMIP5, SOX4, TMCC1, KIF19, MED4, STARD10, SLC25A25, ECH1, NFIX, BMF, NRDC, C1orf50, KCTD2, MYCL, LPIN1, RIPPLY3, ICA1, H4C8, POU2AF3, MGLL, GRIK3, DSP, BTBD19, PDPK1, TBC1D16, CORO2B, PELI2, ZNF575, CLDN3, MYG1, FARSA, PER1, ANKRD46, PLEKHG2, CEP250, NAA38, FKRP, HOXB8, H1-5, TIGD3, CRACDL, TMEM63A, RAD1, EPB41L4B, TARDBP, RPL38, PGLYRP4, PPP1R35, TBC1D24, PCSK1, MRPS12, MTURN, RBM38, ATP8B1, ETHE1, NUP107, NFYA, ZNF580, HDGF, SCRN2, SAFB, FBF1, MUC1, TAF1D, CCNL1, SCAND1, HNRNPA3, MEPCE, EXOSC8, GGCX, STK24, FOXK1, LGALS3BP, ELF3, EFHD2, VAMP2, PIP5KL1, BCKDHA, KLF7, VEPH1, TEDC2, LBHD1, MCFD2, SLC35D3, SARS2, IGSF3, PSPH, MEF2D, GAL3ST3, RFTN1, PARP6, C20orf203, INPPL1, TRIM65, CNPY4, DUSP4, RGS16, NNAT, H2AC16, TGIF1, KITLG, RBPJ, CMIP, RAB36, MBLAC1, PFDN5, BCR, ANAPC15, UQCC3, C2CD2L, SATB2, KASH5, SCARB2, SIRT2, NXPH4, SUSD6, MEX3A, SGCE, KRT86, TREM1, TMEM107, TTC9, AMDHD2, FCGRT, CEP295, BTF3L4, HOXB6, POLE3, MBNL3, EPOR, NR4A1, PIGP, YIF1A, CEACAM3, SARAF, CPSF7, PYCR2, SSBP4, IRF2BP2, MDGA1, ATG101, ATP5F1B, DYNLT4, TNK2, NIPBL, HOXB5, TRIB1, HOXB3, MRPS23, PROX1, H3C10, AKAP8, NACA, ARL6IP4, KRTCAP2, BAZ2A, RCAN1, H2AC15, BCL9L, ACAA2, AGAP3, ZWILCH, DENND4A, PPIH, SASS6, TMEM63C, CUEDC1, MPHOSPH9, STRN4, FAM89B, RHBDF1, RECQL4, TEDC1, LRRC14, H4C11, HS6ST1, TSFM, ITPRID1, RPLP1, RSPH1, GINS2, H2BC14, TP53I11, BANP, FRY, SP2, KDM5B, ZNF579, TFF3, CACHD1, REEP3, SLC4A2, MARCKS, COBL, MRPL24, HNRNPU, RPA3, H4C4, MED27, DPAGT1, FGGY, ATF3, ARMH3, QPCT, NUMA1, JUND, UBC, HINFP, WDHD1, CDC26, ARHGEF39, CEMP1, LDLR, H2AC17, NAA20, SMAD9, TRMT13, PBX1, TMEM179B, STX5, H2AC6, SNTG2, FEN1, GSE1, NFE2L2, GOLGA1, NFKBIB, ACTL10, USP13, SECISBP2
Column: mmc5.xlsx-H2107_PROX1_ChIP-Symbol

Genes (268): PRPF6, RACK1, HSPA5, MYO1D, RAD21, PHF2, HNRNPC, SLC25A6, PES1, LOC100653049, SMARCA4, THOC1, H4C1, GTF3C4, HSPA8, SNRPA1, LRPPRC, MTA2, RPL6, H1-4, HBA1, PPIA, ADNP, TUBB4B, RPS16, RACGAP1, LMNB1, EFTUD2, HNRNPM, SF3B3, SMC3, DKC1, CBX5, SCAF4, SNRPB, DDX3X, SMARCE1, VDAC2, SRM, RBM14, RPN1, MCM7, HP1BP3, FYTTD1, CSE1L, CHCHD3, GTPBP4, MYH10, DDX18, H2BC12, RPS18, RBM4, CPSF7, RPS13, UBB, EPB41, PCBP2, LMNB2, RPS10, SMARCC2, DDB1, TOP2A, PNN, HSP90AB1, CLTC, NOP58, HNRNPA1, PABPN1, DNM1, RBFOX2, FLOT2, CPSF6, SRSF1, PABPC1, SMARCB1, TRA2B, TOP1, SSBP1, NUP93, CPSF1, RBM28, RPLP0, H2AZ1, DBN1, ATP5F1A, TUBB2B, CDC5L, SRSF7, RPL18, RPL7, DDX6, IMMT, CHTOP, MYL12B, SSRP1, NONO, TCF4, SF3B2, EZR, CFL1, NUMA1, DDX5, KHSRP, NUCLEOLIN, SMU1, HCFC1, MATR3, PKM, SUPT16H, TARDBP, NOP2, EIF4A1, HNRNPUL2, IRF2BPL, ASCL1, DDX39B, PHB1, RBBP4, SMARCA5, BUB3, MACROH2A2, LBR, RBM25, GTF2I, HSPA9, VCP, THRAP3, TCF12, RPL9, SF3B1, PHB2, CKB, PGK1, U2AF2, EWSR1, LAS1L, RPS4X, CCT8, TCF3, VDAC3, SRSF2, MACROH2A1, SAFB, SMARCC1, LIG3, FLNA, HSP90B1, DDX23, THOC2, XRN2, HSPD1, GAPDH, TRIM28, RBMX, GLYR1, DLAT, DHX15, NCBP1, CANX, HNRNPK, YBX1, RCC2, ILF2, GATAD2B, XRCC6, RALY, HNRNPA2B1, LIMA1, HNRNPR, NPM1, RPL24, RNPS1, RPS15A, FBL, TMEM33, DDX17, ACAT1, ARF3, EBNA1BP2, XRCC5, RUVBL1, DDX21, FLOT1, CKMT1A, NKX2-1, MAP1B, HSPA1A, HSP90AA1, SMC1A, RAN, RUVBL2, LMNA, SRSF3, TRA2A, BCAS2, MTREX, MTA1, ADAR, RPS8, TUBA1A, HNRNPF, KHDRBS1, PTBP1, MYL6, SF3A1, ELAVL1, SFPQ, KPNB1, SEPTIN9, HNRNPH1, RBM15, RPS3, SMARCD1, NCOA5, SAFB2, TBL3, MYEF2, EEF1G, GSTP1, H3C1, PARP1, TUFM, DEK, PRDX1, NOP56, KPNA2, RPL4, ZNF326, H2AC11, HNRNPD, SEPTIN11, MAGOH, BCLAF1, H1-5, HNRNPH3, ATP5F1B, SRSF9, RBM39, EEF2, H1-10, SF1, PC, HDAC2, HNRNPL, CBX3, RCC1, ILF3, HNRNPU, RPSA, RPS9, RPL31, RPL13, SRSF6, ACIN1, MYH9, RPS14, PROX1, RPS17, DPF2, BANF1, PRDX2, HSD17B4, SRSF8, TUBB, DHX9, XAB2, FUBP1, EIF4A3
Column: mmc3.xlsx-MS_from_ASCL1_co-IP-GENE_Symbol
Caption: and TCF12 (previously HEB), within the 271 proteins detected in the immunoprecipitates (Figure 3A, **Table S2**)  Table S2. List of potential ASCL1 interactors identified by immunoprecipitation/mass spectrometry, related to Figure 3A

Paper: PMC8384902 (part 5 of 5)
